Source: Rummagene, which extracts columns of genes from supplementary tables. Genes are given as human symbols even where the study used another organism, and not in the table's order.

Genes (10): BAX BCL2 BCL2L1 BTK CXCR4 DDX41 DNMT3A MCL1 MYD88 NOTCH1
Column: BLOODA_ADV-2025-016063-mmc1.pdf-13-ASXL1

Genes (10): PIGA PLCG2 PMAIP1 SF3B1 SRSF2 STAT3 TET2 TP53 U2AF1 UBA1
Column: BLOODA_ADV-2025-016063-mmc1.pdf-13-NRAS

Paper: PMC12405625
